Gene lists read by software from the paper's tables and supplementary files (Rummagene). Names were converted to human gene symbols, whatever the organism studied; row order is not kept.

Genes (12): TLR2, NLRC4, TLR3, TLR8, TLR9, TLR5, IL6, TLR10, TLR7, TLR6, TLR4, TLR1
Column: v319.xml-Table_1-Gene

Paper: PMC10330358
